Paper: PMC13592397
Gene lists read by software from the paper's tables and supplementary files (Rummagene). Names were converted to human gene symbols, whatever the organism studied; row order is not kept.

Column: v1.xml-TABLE_III-Unnamed_2
Genes (9): CAMTA1, ARG1, HGF, SLC22A2, DCC, SLC29A3, ADAMTSL3, PRUNE2, SLC35D1

Column: NIHMS2180477-supplement-4.xlsx-Early-onset_wheeze-Closest_gene
Genes (37): INTU, ZNF98, IL33, ADAMTS18, CDHR3, PHLPP1, DCC, CYP19A1, SYTL3, CCDC61, SPTSSB, SLC35D1, SH3GL3, STAT1, FRMD4A, PSMG1, AP1AR, GSDMB, REEP3, LHX9, FKTN, CNBD1, TNS4, COLGALT2, MAN2A1, IGF2BP2, PLXNA4, GOLM1, MGAT5, HUNK, LRRC3B, CRISPLD2, CTBP2, GABRG2, PTPRD, TXNRD2, FMN1

Column: NIHMS2180477-supplement-4.xlsx-Transient-early_wheeze-Closest_gene
Genes (36): ST8SIA4, HGF, TRHDE, ARHGAP24, PLPPR4, MYO16, CUBN, TATDN2, CBLN2, NLRC5, FSTL5, FRMD3, DLX4, CSMD2, CLPTM1, CMIP, ABHD2, ADAMTS6, PBX1, SH3GL3, MICAL3, HLX, CDH2, KIT, PHLPP1, CCND2, EPHA5, NTM, MARK3, SEL1L3, PIGG, METTL8, DCC, SLC22A2, SLC6A15, IRF8

Column: NIHMS2180477-supplement-4.xlsx-Persistent_wheeze-Closest_gene
Genes (56): MLX, GADL1, ZFHX3, MRPS30, DRC11, RGPD3, KRT18, IL33, GPC5, AKAP7, CSRP3, PLXDC2, DAB1, GRIN2B, ETAA1, C17orf67, HRAS, ARHGAP20, LMNTD1, CAMTA1, NEGR1, RNASE6, APOA5, LCE5A, ST3GAL1, NEBL, SCAF8, SEPHS1, L3MBTL1, IGSF10, DTHD1, PRR5L, SRFBP1, KRT71, TMEM74, GSDMB, XXYLT1, TYRP1, PXDNL, IFI6, NCOA2, ATP12A, SLIT3, STPG2, PRR14L, PPP1R7, GALNT16, FAM181B, NAF1, VXN, SLC39A11, ANTXR1, SLC16A12, TMEM229B, TSPAN18, LYPD5

Column: NIHMS2180477-supplement-4.xlsx-Current_asthma-Closest_gene
Genes (57): TLE1, PRUNE2, SEMA5A, GPM6A, COL27A1, SLC52A3, CD83, IL33, HNRNPF, NRXN3, MRLN, TBX3, MC5R, TCERG1L, ZFHX3, MTHFD1L, SS18, TRAM1L1, CDH6, VAPB, SMARCA2, RIOK2, MFGE8, ARHGAP42, DNAJB6, ANK3, KRT2, RBFOX1, GRHL2, LBH, GSDMB, HSD17B1, NAF1, FBXO48, MBD5, DGKB, FREM2, DYSF, PCBD1, PRR14L, TRPM1, HAVCR1, KLF12, TBC1D4, GALNT18, ZNF473, ETFDH, PPP1R3A, CACNA1C, THSD4, NRG3, DERL1, ASB3, LCE5A, FCRL4, MARCKS, SLC24A3

Column: NIHMS2180477-supplement-6.xlsx-Asthma_ever-ClosestGene
Genes (17): SLC25A46, CLEC16A, TLR10, RANBP6, STAT6, IL33, SMAD3, GSDMB, BACH2, BTNL2, WDR36, HLA-DQA2, PSMB9, TSLP, HLA-DQA1, IL13, EMSY

Column: NIHMS2180477-supplement-6.xlsx-Adult_onset_asthma-ClosestGene
Genes (38): BACH2, GLB1, SMAD3, GATA3, ADAD1, RPS26, RANBP6, ABCB5, TAP2, MUC2, HLA-DMB, AAGAB, IL13, NOTCH4, RFC1, SLC25A46, IL4R, HLA-DQA2, IL7R, CLEC16A, TSLP, TSBP1, IL33, MYRF, MLANA, SIK2, HLA-G, NDFIP1, COG6, RERE, STAT6, HLA-DRA, PHB1, PSMB9, JAZF1, SLC7A10, EMSY, RORA

Column: NIHMS2180477-supplement-6.xlsx-Childhood_onset_asthma-ClosestGene
Genes (95): IL4R, HLA-DMB, ETS1, TSBP1, PSORS1C1, RERE, TRIM71, RUVBL1, SMAD3, SLC7A10, ZBTB38, BTNL2, STAT6, PITPNM2, WDR36, IRAG1, BACH2, ERMP1, ZNF217, RAD50, LRRC32, JAZF1, ILDR1, EMSY, ACTL9, TNFRSF11B, IL2RA, RANBP6, POLI, HLA-DQA2, ATG5, CDK12, RTF1, SPPL3, OR2J3, KIF3A, UBAC2, HLA-DRB5, TOB2, TBX21, MYC, GLB1, LPP, AKAP11, UHRF2, ARHGAP27, GSDMB, ZNF365, NDFIP1, IL2, RAB5B, NFKBIA, EYA2, RAD51B, CXCR5, MICA, SLC68A1, NFKB1, AIF1, HLA-DOA, CAMK4, RORA, SMARCE1, KIF11, TCP11, HLA-DQA1, ZNF311, ZNF652, FMNL1, TNFRSF11A, IKZF1, IL33, PRR5L, PSMB9, OVOL1, BLTP1, ATXN2, NOTCH4, OTULINL, SERPINB7, CLEC16A, ELAC1, TSLP, PTPRK, TLR1, SBNO2, TRAF3, SLC25A46, ITGB8, HLA-DQB2, TBL1XR1, RTEL1, NR1D1, TAP2, HLA-DPA1

Column: NIHMS2180477-supplement-6.xlsx-Asthma_exacerbations-ClosestGene
Genes (12): NR1D1, ERMP1, MAMSTR, CDHR3, RANBP6, IL33, WDR36, MED1, BTNL2, GSDMB, PSMD3, IL13

Column: NIHMS2180477-supplement-6.xlsx-Atopic_dermatitis-ClosestGene
Genes (7): CXCR5, RAD50, ACTL9, EMSY, KIF3A, CFB, OVOL1

Column: NIHMS2180477-supplement-6.xlsx-Allergic_sensitization-ClosestGene
Genes (7): LPP, STAT6, NFKB1, EMSY, IL2, TLR6, TMEM232

Column: NIHMS2180477-supplement-6.xlsx-Eosinophil_count-ClosestGene
Genes (549): NFKBIL1, LEUTX, RARB, GIMAP4, NRIP1, PPP1CC, CHD3, EMC8, SLC7A10, SAMD15, GFOD2, FAM193A, ARHGAP26, MRTFA, CD52, TMEM232, IL2RA, GPX4, IL7R, IER3, NBEAL2, LYRM1, RAPSN, TERT, RAP1GAP2, FSTL4, MUCL3, RPS10-NUDT3, MAP3K14, DUSP22, IL9, FBXO34, SYN2, AUH, TAP1, MUC2, PATZ1, IL17RA, CNTN4, CAPSL, MAPDA, PIAS1, MYO1H, GLCCI1, CELF5, PRSS21, EMSY, UBR2, GOSR2, GRB10, PTEN, TMEM156, TNFRSF1B, WWOX, ZBTB32, ST20-MTHFS, PBX4, SERPINB7, NOTCH4, PARP11, LST1, SFMBT1, CARD11, UACA, ZNF212, CCR7, ASB2, KIF3A, IFT80, SKAP2, XRN1, E2F2, USP3, ATG5, MUC21, HLA-DRA, BANK1, BCL2L13, ITPKA, CCBE1, PTK2B, BATF, TNXB, SRRM3, SBNO2, MSI2, RGS14, AGR3, SEMA3G, ZSCAN2, KIF3B, JAG1, RMI2, APOE, CCDC13, NUCB2, CEACAM16, GTF3C5, TNIP1, LPP, CD200R1, JAK1, ITPR3, CASR, TULP1, PLCL2, CCL24, ANKRD33B, PPP5C, CNOT12, COG6, BCL3, ANP32B, ZPBP, ELMO1, BBX, FRAT1, CHSY3, ITGB3, C11orf21, PLGRKT, SLC2A4, CDK6, CREM, N4BP1, SPPL3, POT1, CLC, GPR65, HIVEP3, COL11A2, MED24, MYB, ABHD17C, GIP, MPHOSPH9, CPA3, DNAJC5B, MIIP, GJB7, TRNT1, CXCL12, AKAP13, TNFSF11, TRIM63, USP7, MANEAL, IL26, PSMB9, HYCC1, PTPN2, ZDHHC8, IL7, SUCNR1, IRF8, CRTC3, SRPK1, DIRAS1, ITK, SEC31A, HIVEP2, C3orf52, AKIRIN1, ATXN7L1, LARP4B, RBPMS, TFAP2B, CLYBL, MAP3K11, PTPN11, MAP3K5, CDKAL1, OAS2, IL2, MLN, SALL1, CTF1, ATXN2, SIK3, ADO, CAMK4, EFCC1, ARRB2, MAX, KRT2, ZFPM2, OR14J1, TNFSF15, MED12L, TANGO6, SERPINB13, IRAK2, HLA-DMA, LPAR1, RESF1, TMEM235, SATB1, RPS6KA1, WWP2, ITGAL, ZNF436, RAD51B, RORA, STRN4, SYNGAP1, UGT3A2, MPDU1, ALPK2, NRROS, PLXNC1, ST6GAL1, EOMES, IRF5, C6orf15, SH3PXD2B, HMGB1, APBB1IP, RALGDS, ZFPM1, CARMIL1, CLEC4M, GLDC, SKAP1, BCL7C, PPARG, MYNN, TOX2, PRTFDC1, ATXN7L3, ATM, NCF4, RUNX3, TNPO1, FBH1, ACAD9, SYMPK, HLA-DQA2, DNAJB8, ZC3H12D, HLA-B, LRRC32, OR4C15, ZPR1, ANO1, RNASE2, PIK3R5, ZNF319, ICE2, POU2AF1, SEC16A, FBXO45, RTEL1, EPX, DCPS, BTLA, IL6, DEFB119, CCND2, TRERF1, ARMC12, CCDC9, GP9, SLC12A2, CDH3, TLR6, FAM43A, HFE, CD86, APOH, RCL1, GATA2, NDFIP1, TNFSF8, POC1B, NKX3-1, SLC25A20, NFKBIA, GUCA1B, HLA-C, PLCB3, FLI1, COPZ1, ZC3H4, LIPC, OTULINL, DPF3, GSDMC, TSLP, PHC1, ABO, BNC2, ZNF311, SMAD7, SLC7A8, CCDC197, PACSIN1, SLC38A2, MLANA, ANKRD11, PTPN1, TRIM27, AAGAB, H2AZ2, P4HA2, GABBR1, KBTBD12, OR2J3, RRBP1, IKZF1, SLC35A5, TRMT10C, YLPM1, POU2F2, EPS15L1, BCL2, TRPV4, BANF2, DAP, KCNJ2, TNFRSF14, C1QTNF6, TET2, LPL, POLR2C, RFX6, TBC1D4, GGT5, MIPOL1, RNF39, RAD50, TNFRSF11B, FOSL1, NSMCE2, ZNF320, DYRK1B, BPTF, ZNF365, MTAP, TCEA2, THEMIS2, MAF, CPEB4, CDK17, CD226, EXOC2, HINT1, PHC2, NSMCE1, ME2, TNFAIP3, BRD10, TRIM39-RPP21, COLEC10, IL4R, BTNL2, USP25, SLC38A1, SUFU, GIGYF1, L3MBTL3, LZTFL1, KREMEN1, RERE, NLRC5, SMAD3, AFG2A, BCL6, TG, IL21R, NAA60, SIGLEC5, KLF2, CD5, NEURL1B, ATXN1, UNK, CSF2RB, CCM2, CYGB, RAPGEFL1, TAP2, STAT6, LY6G6F, SIK2, NOTCH1, EIF4G3, RASA3, ABCB5, FOXO1, TPD52, PDE8B, NUP205, SMURF1, RAB5B, WBP2NL, JAK2, FOXA3, EFHC1, PPARA, NRM, HLA-DOA, CCND3, CCDC170, EHD4, AJUBA, IL13, RANBP6, CACNA1H, UBAC2, KDM4C, ARK2N, FADS1, IMPG2, STXBP6, GATA3, GLB1, ITGAM, KLF12, VDAC1, ADGRL4, FUCA1, BAK1, SPMIP7, CYP51A1, RLN2, CUX2, YIPF2, ETS1, MYO16, H6PD, WDR36, PTGDR, ARHGEF19, BRD3, KANSL1, CDIP1, RPH3A, ZNF282, CUX1, RBBP8, NECTIN2, PAK2, ADCY5, PEAK1, QTGAL, DUSP6, ST3GAL4, IKZF3, BAX, KIF27, MROH1, BEND3, RASA2, FBXL17, CRADD, NFATC2, TUBD1, ZFP36L1, FBXW8, PLD1, POR, ZNF585B, CRHR1, ZNF652, HTR3D, ITGB8, CHD7, ALOX15, PTPRA, LTBR, IL33, HHEX, DUSP15, TP53INP1, MPP2, SLFN12L, IL3, LYRM7, NAP1L4, EEFSEC, FBXW7, CD33, CCR6, RPN1, PRG2, FPR3, NOL4L, DOCK3, KIFBP, MCM4, EXOC3L2, TEF, SLC25A17, HLA-DQA1, GNA12, SH3TC2, UHRF2, BOLA2, GFI1B, ZFAT, MAFB, PTBP1, LRATD2, TNFRSF1A, RUNX2, TSEN2, BLTP1, SOWAHA, RIN3, CHP2, BCL2A1, ZC3HAV1, MINK1, TCF7, IL5RA, PIK3CD, CD200, SCD5, EXOC6, HLA-DPA1, BACH2, IFITM2, RASGRP4, FKBPL, SBNO1, ABCA7, ZC3HC1, CLEC16A, IL2RB, ZFP90, ACACB, DDX6, PGS1, TCEA3, AP1M1, REST, CCL26, HBS1L, ZNF526, FANCE, SESN1, AK5, SESN2, CFAP92, CEBPE, MAP2K2, HIP1, CCDC63, SMIM20

Column: NIHMS2180477-supplement-6.xlsx-PEF-ClosestGene
Genes (177): IGF1, ASTN2, BMAL1, PDZRN3, DTWD1, TASP1, SNRPF, NPNT, IGF1R, OTUD4, LINGO1, SSH2, SEC61A2, C17orf67, NFIX, MEOX2, UST, TACC3, MTHFD1L, MRTFA, PHF13, PPP1CC, CAMK2G, TMEM106C, BTBD1, MECOM, CFDP1, PAQR8, CACNA2D3, COL4A2, KCNQ5, GLIS3, ADAMTSL3, PELO, BMP2, LIN28B, IRS2, MTMR3, HLA-DQA1, H3C8, JAG1, FBN3, RARB, TET2, HLA-DQA2, ERC2, HSPA4, MICB, MLLT6, NOG, HHIP, SCAPER, LRP1, ALX1, COL21A1, TRAIP, JCAD, SMAD6, WNT4, IGF2BP2, HLA-DQB1, MICA, CCDC91, GMDS, MSRB3, MTCL1, CCHCR1, NINJ2, C1GALT1, ATP2A3, COL15A1, PDE3A, EFHC1, UBD, ESR1, EPC1, HAND2, NNT, PRRC2A, GNA12, GDF5, ISL1, RASGEF1C, CLEC16A, PACRG, CTAGE1, SLMAP, ENTPD5, B4GALNT3, GSDMC, ADSS1, CAPZB, MESD, MICAL3, RREB1, RXRB, MFAP2, SOX5, TCF21, FOLH1, ARMC2, MUC22, SH3RF1, LRMDA, PRIM2, C11orf86, THSD4, FAM13A, ADGRG6, AKR1C1, WWOX, SKAP2, LAPTM5, RAB28, CDH6, CSK, IL17RD, PHLDB2, RPUSD4, FAF1, ZBTB38, SNUPN, STAU2, VAPA, CXXC5, NT5DC1, TNFAIP8, MN1, TNPO1, ALX4, HAPLN1, ME3, JAZF1, CDKN3, SORL1, TRIM63, SH3TC2, FRMD4A, ADAMTS9, HMGA2, PAPPA, ABO, XRN1, PIGU, FRY, PCMTD1, GYPA, CYTL1, IRAG1, ITGA1, CLDN23, DST, FAM227B, MFHAS1, CDC123, ADAM19, AK5, IER3, LRP5, CBX8, TSBP1, HTR4, NCMAP, GYPE, CCDC69, TRABD2B, DLG1, GSTCD, PABPC4, NOTUM, STC1, TRIM39-RPP21, SRPK2, STIL, TBX5, KIF1B, SKAP1

Column: NIHMS2180477-supplement-7.xlsx-Early-onset_wheeze-MappedGene
Genes (14): TNFRSF11A, MICB, PLXNC1, HLA-DQA2, TM9SF2, GSDMB, STAT6, TCP11, CDHR3, NEK6, IL33, SLC25A46, TNFRSF11B, KIF11

Column: NIHMS2180477-supplement-7.xlsx-Transient-early_wheeze-MappedGene
Genes (15): MECOM, TRIM71, ELAC1, NEK6, FOXA3, CDHR3, TCP11, STARD6, DDX5, PTPRK, TLR1, TNXB, TRAF3, GNL2, TNFRSF11A

Column: NIHMS2180477-supplement-7.xlsx-Persistent_wheeze-MappedGene
Genes (22): STAT5B, GSDMB, KIF11, PRR5L, CDHR3, NOTCH4, RUNX3, HDAC7, ILDR1, TSLP, HLA-DQA1, ATXN2, TM9SF2, NR1D1, NEK6, FADS2, WDR36, OR2J3, HLA-DMB, IL33, PLXNC1, ITGB8

Column: NIHMS2180477-supplement-7.xlsx-Current_asthma-MappedGene
Genes (24): TBX21, TSLP, HLA-DQB1, TNFRSF11A, EMSY, ATXN2, STAT5B, BCL6, FTO, ERMP1, HLA-DRA, ELAC1, BACH2, MUC2, HLA-DQA2, IQCH, IL33, NR1D1, GSDMB, HLA-DQA1, KLF12, RTF1, WDR36, STAT6
